Paper: PMC4964122
Source: Rummagene, which extracts columns of genes from supplementary tables. Genes are given as human symbols even where the study used another organism, and not in the table's order.

Column: jcav07p1388.nxml--Symbol
Caption: As shown in Table **1**  PCR array shows the effects of Notch1 signaling activation on the expression of certain genes at the mRNA levelTHBS1VCLSCG2SSTSSTR2p63Twist1ADRB2NR4A2SGK1NPYENO2CALRPCK2BCL-2PCNASTAT3NF1CREB1CGABRCA1RB1JUNDJUNBVEGFA
Genes (22): ADRB2 BRCA1 CALR CGA CREB1 ENO2 JUNB JUND NF1 NPY NR4A2 PCK2 PCNA RB1 SCG2 SGK1 SST SSTR2 STAT3 THBS1 VCL VEGFA
